Source: Rummagene, which extracts columns of genes from supplementary tables. Genes are given as human symbols even where the study used another organism, and not in the table's order.

Genes (5): BMP2, BMP4, BMP6, BMP7, GDF2
Column: v1.xml-Table_1-BMPs_2μg

Paper: PMC10129760
